Gene lists read by software from the paper's tables and supplementary files (Rummagene). Names were converted to human gene symbols, whatever the organism studied; row order is not kept.

Genes (10): TIPIN, PTTG1, ENO1, ANXA2, AP1S1, SFN, PRMT3, HDAC7, TUBA1B, SERPINE2
Column: ADVS-9999-e78638-s001.xlsx-Supplementary_Table_S8-Unnamed_14

Paper: PMC13749002
